Paper: PMC12168914
Source: Rummagene, which extracts columns of genes from supplementary tables. Genes are given as human symbols even where the study used another organism, and not in the table's order.

Column: nss-17-1231.nxml-Table_2-Gene
Genes (27): GPX2, CA1, H4C3, PLP1, APCS, HES4, COL13A1, CCL8, CBY2, MYL7, ATRIP, UGT1A1, SELE, COL4A2, TMEM255A, RBP1, TCIM, PAQR9, ATP13A4, SPARCL1, APOA2, CLDN2, TM4SF4, AKR1B10, MYL2, THEM5, CCL2

Column: nss-17-1231.nxml-Table_3-mRNA
Genes (5): CCL2, SPARCL1, SELE, CCL8, APOA2
